Paper: PMC12347666
Gene lists read by software from the paper's tables and supplementary files (Rummagene). Names were converted to human gene symbols, whatever the organism studied; row order is not kept.

Column: ijms-26-07540.nxml-Table_3-Gene
Genes (16): ZFP36, CLK2, FADS1, MT1E, TBX15, RARB, GFI1, SYT16, UAP1, HOXA11, SLC38A4, PHLDA2, USP36, ADH4, LDLRAP1, PRTN3
